Gene lists read by software from the paper's tables and supplementary files (Rummagene). Names were converted to human gene symbols, whatever the organism studied; row order is not kept.

Genes (15): AMPH, TANK, PI4KB, AKAP9, LCP2, RAC1, SYN2, NHERF1, SYT1, PSMC5, RAB5A, PTPN11, MYC, AKAP12, LAIR1
Column: HGP2010-164906.nxml--HUGO
Caption: **Table 3**  Top 15 low-abundance proteins that are expressed in platelets from female donorsTP53BP2PRKCEMPDZNFATC2SYN2CDC27DDX1SCARB1CEP2NRP2TP53—MYCPSMC5AMPH

Genes (13): PSMC5, SYN2, AMPH, NRP2, DDX1, TP53BP2, MPDZ, SCARB1, PRKCE, TP53, MYC, CDC27, NFATC2
Column: HGP2010-164906.nxml--Symbol
Caption: **Table 3**  Top 15 low-abundance proteins that are expressed in platelets from female donorsTP53BP2PRKCEMPDZNFATC2SYN2CDC27DDX1SCARB1CEP2NRP2TP53—MYCPSMC5AMPH

Paper: PMC2958630
